Gene lists read by software from the paper's tables and supplementary files (Rummagene). Names were converted to human gene symbols, whatever the organism studied; row order is not kept.

Genes (10): ATP5PF, F10, F11, F12, F2, F3, F5, F7, F8, F9
Column: ijn-11-4799.nxml--Formula
Caption: selected on the basis of physicochemical characteristics including PS, PDI, ZP, and encapsulation efficiency (**Table 2**)  Physicochemical characteristics of the prepared LCNPs and PEGylated LCNPsF1F2F3F4F5F6F6-2aF7F8F9F10F11F12F13F14

Paper: PMC5036603
